Paper: PMC6996923 (part 2 of 3)
Source: Rummagene, which extracts columns of genes from supplementary tables. Genes are given as human symbols even where the study used another organism, and not in the table's order.

Column: elife-46981-supp4.xlsx-KO_Up_Only_Vs_OCT4-Column_ID
Genes (1126): COG7, ZC3H7B, EYA2, NANOS3, DRC9, C11orf87, CD99, CACNA1G, RAB6A, SPATC1L, FNDC10, ASCC2, SUFU, MRPS14, LGALS1, GOLGA5, TRAM2, PABIR1, BDKRB2, CENPP, PAXIP1, TMUB1, TMED10, APEX2, BET1L, CTF1, SLC39A6, NR2C2, HTRA1, EMC10, KMT2E, COL14A1, AK3, ITGB1, ZNG1B, MKNK1, TNRC6C, NEDD1, RNPC3, TECPR2, NOC4L, CSNK2A1, PGD, XPNPEP1, DNAJC14, PUM1, OLFML3, RTL8A, SH3BGRL3, SMARCC2, TOMM5, POLR3C, GON4L, NONO, BLOC1S3, NDE1, BRD2, H2BC13, SZT2, SRSF4, NSMCE2, CDKAL1, SMG9, RIMOC1, POLR1A, DDX24, OPA3, SCYL3, ZNF618, ITGA11, R3HCC1, GIPC1, GOSR1, PHAF1, COQ9, GRAMD1B, CYB5R3, SAXO6, MLLT1, PCF11, STT3A, RABL2B, AKIRIN2, LAMTOR3, TIMP1, ZNF280C, GPER1, KLHDC8A, SNX3, PTTG1IP, MRRF, RC3H1, GATAD2A, MTIF3, B4GALT3, RSRC1, EIF1AD, MLX, ZNF79, DOCK10, PDHA1, MDK, CFAP20, FOXO3B, LRRC37A2, NSRP1, YIPF3, PET100, CCDC102B, VCAN, IGFN1, XYLT2, NAA35, EN1, PATL1, TMEM255A, ATP10D, SAFB, ZBTB35, DYRK4, PRKRIP1, APLNR, UBQLN2, GAS2L1, UBE2R2, WASHC3, YAE1, RAB30, PPP2R2D, GPRASP3, GALNT14, CHRAC1, BGN, MXRA5, PLEKHA6, SARS1, MED19, DPH3, RTF1, NECAP1, FLOT1, RPGRIP1L, GAREM1, NHLRC3, TBC1D24, DCLRE1C, CMTM1, C12orf57, CEP250, H2BC18, TSPAN14, ARHGAP29, MGST2, ACTG2, CCDC71, CPSF7, FBXO38, ZSCAN12, CRMP1, FAM117A, ATF5, MTRES1, ECPAS, CRTC2, ZBED5, VEZT, FAF2, MATN2, VCF2, STAMBP, MCPH1, CXCL14, RNF25, RNF187, TRIM8, PLEKHA4, PITPNB, PRPF38B, TMEM268, RANBP3, FOXO4, GNG5, COL1A1, ICE1, TAB2, SGCE, MSL2, SVBP, PTK7, GXYLT1, COL15A1, EIF4G2, VAPB, ZNF830, TNS3, PAF1, PTGER2, RNF214, RNF20, DENND2A, GNG11, PCM1, PIK3C2B, PLPBP, TBP, TRMO, NSMAF, RDX, SP9, POLR2E, BAZ1B, CEP95, PHACTR3, GPX8, MIA3, RBMX2, SNAPC3, WIPF2, NXPE3, ZHX2, ARHGAP21, GABRB2, ADAMTS6, FITM2, VPS36, ARV1, CFL1, IGFBP7, MAPK7, MANF, DHX8, BANF1, UMAD1, EIF4G3, NUP98, BCL7B, SAFB2, KANSL1, RPL22, FZD2, RBBP6, ABCA3, PSMC3IP, SYTL2, AMER1, ATXN7, RWDD1, UBQLN4, VPS72, CCDC59, LTBP1, POLDIP2, LOXL2, BBOF1, CAPRIN1, NCOA5, GDI1, CENPT, COIL, MGP, ADAMTS16, NUAK1, DHFR2, GOLGB1, RIPK1, UBE2Q2, ST13, SH3RF3, ZC3H13, ARCN1, VEGFA, BTF3, PIN1, MVD, TOPBP1, H2AC7, C17orf67, GALM, CLSTN2, FARSA, SLC35A4, ZIC1, ZFAND3, APOL4, H2AC21, GPR75, LUC7L3, MORC2, PSMF1, YBX1, SLX4IP, ATRX, SYAP1, SNCAIP, SYNE2, H2AC20, GPRIN3, GINM1, DCTN6, TSPAN33, CILP, NUTF2, DYNLRB1, MOCS2, CYB5B, SUMO3, PFDN1, SIM2, TXN2, SART1, WASF3, RPL36AL, SRP72, OGG1, ZNF782, ZFP36L1, IFFO1, ZNF827, TRIP11, ELOVL1, CHAMP1, CYYR1, BCL6, MYO1C, PPP1R10, WDR25, DEPDC5, CSNK2B, AP2A2, PCIF1, TAF2, IDH3B, EIF5B, ZNF174, AGGF1, EPS15L1, FADS2, FAM193A, ANKRD17, U2AF1L4, NXF1, SLC25A23, UBAP1, IFIT1, LRP6, DCAF8, DPM3, GMPPA, SERPINB6, TBX3, CCDC66, CDKN1B, ATOSB, VPS52, TMEM79, EIF3A, TMEM51, ALG2, ANK2, OXA1L, PPIL4, ZNF653, ALDH1L2, SGCG, CLDN15, SPIN1, MALT1, DDX19A, CCAR1, ZNG1A, CNGA3, DNAJC17, IPO13, GNAZ, ZNF747, FAM120AOS, MYBPC1, ARL3, IPO9, GNB1, RPH3AL, TERF2, GABARAP, ATF6B, UBAP2, GDE1, KLHL42, PRSS12, TRAPPC1, TWSG1, RAC1, GPS2, NSA2, EIF3H, SNRNP27, PCBD1, PDPK1, LDHA, CIRSR, ZFR, SKA2, SNAPC2, CCDC89, EPDR1, USP4, SDHA, ZNF713, DUSP11, SMC2, ARSD, UXT, SPG11, NR3C1, NDST1, EMSY, LYRM4, GTPBP2, DCTN1, PAPSS1, POP4, PDGFRB, RBM26, TMEM178A, OST4, XIRP2, TOB1, CLCN6, CD44, DNASE1, BAZ2B, EBAG9, DAB2IP, AIFM1, CCDC106, DUSP4, KPNA4, AMBRA1, STK36, GTF3C5, PTPN9, CNOT4, DPF2, SMC6, FAM32A, EMP2, TSPAN15, PRKAG1, IFI44L, RAB1B, POLR2J, DDX6, CCL2, ZDHHC1, RTKN, NCSTN, H3C12, C9orf78, MSANTD2, ITGA1, CORO1C, IL21R, RNF31, ADAM17, KCTD10, BRD3, AQP1, PAK2, CALCOCO2, COPA, PEX10, CHST12, ZSWIM7, TTC21B, ZXDC, ALKBH5, TMEM120A, ALDOA, CZIB, RAP1B, MPHOSPH10, MTF1, ARHGAP24, TCTN2, RPL28, ARL14EP, RUNX1T1, POLH, SMOC2, TJAP1, GATC, MFAP2, H4C11, ZMYM5, HNRNPH1, RBM28, TCEAL3, HNRNPR, ZNF326, ITIH5, FNBP4, PCDHGB7, NEMF, RBM42, TBX18, JMJD6, ZNF236, CCN4, HNRNPUL2, GPAM, EEA1, H2AX, BNC2, C1orf174, TBC1D8, NDEL1, ZFPL1, SNRNP35, LEFTY2, CYGB, MAEA, ZBTB12, NECAP2, ELN, WIPI1, PPME1, MAN1A1, DGAT1, PLS3, CCDC90B, CIAO1, ZNF580, PIGT, DHX57, SCARA3, BEX4, RAB11B, TMEM25, MRPS5, VPS35, HIRIP3, PSMD8, AKT2, EFNA2, POGZ, LAPTM4A, LDLRAD4, GORASP2, TMEM176B, SLC6A9, SLC25A37, PPP2R5D, CACNB3, BRPF1, UCN3, SAP30, DMAC2, SOX9, TXNDC15, MKX, KDM2A, HMGB1, SUGP1, ALKBH3, NCOR1, ZBTB33, IP6K2, RAB8A, ZNF385C, SPECC1L, CAMK2N1, SAP30L, DPY19L1, TUG1, NIPBL, NUDCD3, CABLES2, UBXN1, ZNF608, DTD2, CAST, NCK2, RAB7A, DNAJC30, MAVS, PON2, SYNCRIP, RIOK1, EIF3M, BCLAF1, HPSE2, SCAF8, MOSPD3, WDR55, WASHC2A, PJA1, CIZ1, PLEKHA8, CALD1, SCFD2, UBXN2B, ZNF319, SRGAP1, NGRN, CEP128, CALR, DYNLT2, FERMT2, DDA1, ZNF556, H2BC12L, IRX3, CHD4, SNRNP48, SEC24A, CCDC146, LRRFIP2, UBE2I, INAFM1, THAP10, FSAF1, ANP32A, NOX4, GIGYF2, TAGLN2, SEC23A, G0S2, ST6GALNAC3, KIAA0753, IDH3G, S100A11, PRR4, IGF1, NUP214, GAS2L3, SMC1A, PDE4B, EXOSC10, TYW1, PCDHGA11, ERI2, ZCCHC9, CFDP1, MICAL1, RBFA, HOXB4, IL1R1, COL23A1, SEC62, ERG, ZSCAN22, TMEM214, RAF1, TUBB6, CNTLN, RPL26, MEX3A, UNK, PREB, PLXNC1, MAN2B2, TIMM22, NEIL3, NUPR1, FATE1, PRC1, VCF1, PRPF31, CASP2, TRIR, ZMYM4, DEDD, COXFA4L2, CADM1, RABEP1, CHCHD3, CNOT2, RTTN, RCAN1, MRPS11, EDC4, PRPF39, ACTA2, UBE2V1, NSMCE3, SRC, TMEM132C, NOP14, ATP6V1F, RALGAPB, CSTF1, PRPF38A, TCEANC2, CCIN, TRAK2, MPHOSPH8, ALX1, LEFTY1, EHD2, MYLK2, PCNT, C2orf76, TFAP4, DENND5A, SYNM, MSN, FTSJ1, CFAP68, MNS1, STRA6, EGFL6, PIEZO2, GTF3C1, HS6ST2, JMJD8, HOXB9, HOXA2, PPIL2, ZNF790, CCL11, MYADM, RSF1, WASF2, WIZ, LATS1, ZNFX1, PTRHD1, WNK1, DCAF1, TADA3, QRICH1, ZFP90, NUDT16, HOXC8, EIF3J, NME4, ARHGAP32, LBH, RYR3, RIC8A, GPATCH2, PIAS1, FOXO1, C19orf73, TCTN1, MTMR10, CMPK1, AXIN2, RBM6, BLTP2, SEC24D, SOX11, IQCK, MRPS10, BACE2, SYF2, PIAS3, MYL6B, SUPT20H, FIP1L1, SVEP1, NABP2, CPNE2, C5orf15, CCDC112, CHCHD5, RNF111, RCN3, RYK, DDX20, VAMP4, HNRNPA1, SAMD15, SKA3, NEFH, TRAM1, RPGR, DDX41, R3HDM2, TNS2, CSPP1, SPARCL1, FAM50A, KRCC1, MTERF4, ELMO2, URM1, MAN1C1, ZNF570, VIPAS39, NAA80, SPSB4, HSPA1A, POMT2, CPAP, HOXC6, OSCP1, TM2D1, MARCKSL1, SMURF2, MTG2, LYPD1, IFT57, POLE3, CFAP36, TXNL1, BRD1, SETMAR, EIF3G, CDC37, CYB561D1, ACBD3, AP3M1, SLC66A1, ZNF689, EFCAB14, CHM, VAMP3, LMNB1, TCTA, TTC9C, RSPRY1, RNF24, PFN1, PSME3IP1, RHOJ, TUBA4A, FAM120C, ZFAND2A, TIMM10B, RPL36A-HNRNPH2, UTP11, CCDC91, FAM149B1, TMEM39A, MYH13, RPL36A, SCYL1, RPL30, NFX1, MRPL24, SGF29, HIF3A, PTP4A2, OGN, EMP1, TAOK2, TUBE1, ERCC6L2, H2BC12, DNAJC15, CDK16, FAM185A, SGPL1, GLI3, GPN2, RANBP10, STX2, PDZD11, CTTNBP2NL, GPATCH2L, LEF1, ARID4B, SEC24C, CLPP, ZNF41, BLTP1, PDCD5, PSEN1, SRGAP2C, STAM, IFT54, LMNB2, DHX38, FBLN5, DHX16, ATP6AP1, ACP2, TPM4, TSC22D2, ZBTB49, KAT6B, CD248, SHOC2, ARL8A, SKIDA1, SMC4, TMOD2, CHTOP, KIF15, HOXC5, TIPRL, ERP44, MAU2, ZNF660, MPV17, LINS1, RAB5C, CAPNS1, BMP2K, DNM1L, PIGU, FOXO6, VPS29, DNAJC4, C8orf48, GGT5, GALNT18, NOL8, WHAMM, EXOSC4, PTPRA, RPL27, OLFM4, LEO1, RABL3, CLK2, ABI1, CCDC124, BBS10, KCTD11, NSFL1C, NSMF, TMEM39B, ZNF771, RAD23A, JAKMIP2, TBCCD1, USP22, GOLIM4, COPS7A, CHLSN, TCERG1, IGFBP4, TRIM26, DCXR, NTAN1, HIGD2A, ZBED11, TMF1, TAB3, HAS2, KCTD21, ITGA8, EML4, PLAC8L1, INCENP, GORAB, THOC2, INTS4, ZBED4, LAMC1, POSTN, MYH7B, TSR3, GSK3A, EIF4EBP1, STUB1, EEF2, RIBC2, CEP295, CCDC12, RNASEH2C, RMC1, RAB3IL1, IGFBP3, ELK3, GTF2E2, PLCD4, SLC27A4, MAP3K7, ZNF592, HOXB7, AADAT, NDUFAF5, MYL12A, TMEM138, COX20, TMSB10, TMEM11, GFRA1, REP15, ZDHHC6, GBA1, CETN2, ERC1, PTMS, RPS24, ATXN1L, PRP4K, UTP25, CDK5, PPIB, RSL1D1, C11orf68, LARP7, KIAA2013, ZNF48, TXLNA, SRPX2, PITX1, GADD45GIP1, TXNDC5, RPL11, XPNPEP2, GAPVD1, HOXB3, SEC61A1, TSEN2, SUB1, YIPF5, BIN3, KNL1, SNRK, C11orf24, KATNIP, AP3S1, TAF3, URGCP, UBXN4, MAPK1IP1L, SDR39U1, POPDC1, IRX5, DOK7, MARK3, PHF3, SENP1, RAB18, GORASP1, FZD10, SAP30BP, TMEM88, SPRED2, CENPO, JDP2, DISC1, CXXC1, KRT10, SPSB1, TCF3, WBP4, PKM, OFD1, RGMA, SERPINH1, CEP55, AUP1, BHLHE40, WAC, PGBD2, RPS20, SHARPIN, CCDC34, KRIT1, TTLL5, RPS25, PLEKHG3, ZC3H18, ATXN2, FYRD1, PRL, WASHC2C, MAD1L1, FKBP2, UBP1, ANKRD13D, SGTA, FOXRED2, HTRA3, PTPRT, ZBED8L, SH3GL1, CLEC16A, RBMX, BMERB1, CEP162, LARP6, RERG, SS18, ELAVL1, FRG1, EDF1, INSYN2A, PPP1R14B, CYTL1, GOLM2, TIGD6, C19orf44, STX18, LRIF1, ERO1A, KPNA1, RPS11, AKAP12, TMEM179B, LDB1, HMBOX1, YY1AP1, DCP1B, MBD2, SUPT6H, TOR1AIP1, STX4, PBX1, ARID2, RNF113A, RPS23, DRAP1, NSUN6, MDH2, PNISR, L3MBTL3, UBAP2L, SLC25A20, DUS3L, CALU, RPS2, TAF10, IK, UROS, NDUFV3, THAP12, TEAD2, BOD1L1, BUD13, RSRC2

Column: elife-46981-supp4.xlsx-PAX7_Up_KO_Up_Vs_OCT4-Column_ID
Genes (2314): LRIG3, TMEM108, SGPP1, FNDC3A, CLN5, APPL2, FYTTD1, CNOT6, ZNF25, MIDEAS, FARP1, SYTL3, MFN1, PROS1, SLC25A6, XXYLT1, DDX10, VLDLR, H2AC11, CBX8, ZNF768, CDK8, SDC3, SORCS2, SPRY1, TNC, DGKD, TRIM44, TOX4, IFT22, DCAF10, FBXO10, BMP1, ZBTB17, AEBP2, SPARC, RIMS4, KDM5A, SPATA7, MTDH, ALAD, CCNG2, ZNF407, KLF3, FSIP2, PARM1, KAZN, CLCC1, H2AC13, CLIP2, FNDC3B, NXT1, HNRNPDL, POLA1, RAD9A, SSPN, MEX3B, SLC9A9, RIC1, EZH2, DOCK1, SREK1, AKT1, TTLL7, CHRNG, LRRFIP1, TULP4, BMPR2, HOXD4, PBXIP1, TTLL11, PKIA, ZHX3, MBD5, ST7, IL1RAPL1, TEX2, KDM1B, AKAP13, TMEM164, PARP8, C5, TLE5, SPATS2L, RABGAP1, LYRM2, WIPF1, TCAF1, PABPC4L, CBLB, PSD3, TCEAL7, PCOLCE, TTYH2, NFYA, ZNF248, PQBP1, BARX1, EFHD1, GIT2, PI4KA, CEP89, FAABTP, CNN3, TRPS1, FKBP10, SNPH, YIPF4, NELFCD, CBFA2T2, PDIK1L, PCDHB10, TTL, ST3GAL4, GNG12, PEX2, LMO7, WDR5B, LAMB2, SH3GLB1, FLRT2, IFT25, RBM22, SFSWAP, TMEM117, CEP97, ZNF428, GYS1, MCAM, NFKBIL1, NKAPD1, ZEB1, ZNF276, ACSS1, ATXN7L3B, INKA1, MAZ, BTN3A2, SIRT3, APCDD1, DYRK3, CRYZL1, C20orf96, EIF3F, MAGEF1, CHST3, RUFY3, AMOTL1, ZNF3, TMEM109, ZNF81, LZTS1, UBR3, MINDY3, OGFRL1, PCDHB3, TXLNB, MARVELD1, ZNF106, SLC8A1, TRAF6, TMPO, TRMT5, DCAKD, ZNF853, FMR1, MBTPS1, BRME1, DICER1, ULBP3, BCDIN3D, TRIM69, C9orf85, COPG1, SRPK2, ZBTB5, MARF1, TNFAIP1, NEK6, TMEM106C, CIRBP, THRA, SLC25A43, MTMR6, ELFN1, ZNF184, SNX18, HOXD3, CA9, ST7L, FBXL3, NAA38, SIK2, ASPH, TMEM231, KIF3B, LRP5, DIS3L2, VIM, NDRG1, ARRDC4, SRSF6, SLC12A7, ISLR, NEDD4, GPHN, TMEM169, CCNY, LRRC23, MET, SLC66A2, N4BP1, SHC2, RICTOR, CAPN6, DIXDC1, ZNF32, NANOS1, PHYKPL, CEP19, CPLANE1, LGI2, FNIP2, SPACA6, RCOR3, PLEKHG2, HOXA11, DDHD1, CLMN, MAGEH1, RPL23A, HUNK, USP47, TNPO1, PPFIBP1, MAGED1, MORC4, RLIM, BRD10, CHRNA9, HEYL, ISY1, ZNF148, SPOP, ST6GALNAC5, DIPK2A, RHOBTB3, GTF2IRD1, ARIH1, MOB3A, AKR1C2, ZNF446, XPA, RBMS1, EPS8, NECTIN1, NUCB2, NDFIP1, CEMIP2, EEFSEC, ZNF518B, NKAIN4, RBL2, GPX7, STARD13, ZNF263, BTBD7, SEC31A, GSTK1, NCS1, IAH1, EIF2B2, SOBP, ACVR2A, AGAP2, MVB12B, TGFB3, EXOC3, E2F2, KCNF1, APBB3, MYOF, MSC, LFNG, VASH1, FRMPD1, YBX3, SUSD1, DOP1A, SEPTIN8, MAP4K5, PRDM2, USP34, MVK, FYN, AMOTL2, FEM1C, LRPAP1, SPG21, PCDH17, TP53INP1, NAA16, KLHL18, ADAM9, ZNF362, SEPTIN11, CCP110, KBTBD11, ZNF503, MC4R, ZNF880, ADORA2B, DNAAF9, KCTD12, ST6GAL2, ELP3, PRRT4, EPB41L2, MOB3C, TMTC1, MICU1, REV1, ZNF343, RGS12, NFIB, PTPRD, PLAGL1, FAM174A, ZNF846, GNG2, SEMA3A, RGS16, CARS2, RFTN1, TBC1D9, PMEPA1, TK2, PINK1, CEP290, ALDH5A1, USP15, SLC25A24, SIMC1, MORN2, DISP1, SEC24B, OLFML1, TBCK, JAGN1, RHOBTB1, VSTM4, RXRB, BCHE, NT5C3B, P3H4, SENP7, PARVA, KIF5B, MEIS1, SERTAD3, PNMA8A, NR2F2, MAPKAPK2, ATG2B, ZNF292, RPL18, NSD3, SLC40A1, PARVB, NDN, STX12, PITX2, ABCG1, ZNF473, JAM3, CLCN4, LRCH2, INTS9, ZBTB43, KIF21B, RC3H2, GNA11, ELF1, DAB2, DNAJC5, EGLN1, FBXO7, ANKRD36B, MYF6, SNRPB2, HOMER2, C6orf120, ZSCAN26, DDX5, HRC, SCAF11, MAML2, MBNL3, ALPK1, SIRAL2, CES2, FOSL2, EPC1, TMSB15B, CLK4, RCN1, HAUS3, ZRANB3, ZFYVE16, CDH13, RUNX1, ZNF438, EBF3, BBS5, DMRT2, SYNPO2L, CD99L2, H1-4, ZNF251, PEG10, SPAG9, ODC1, LRCH1, ARHGEF12, FAT1, FBXO3, TTC13, OLFML2A, ZNF77, VPS45, FAM171A1, JOSD2, FITM1, KCNE5, HGSNAT, CYS1, BICC1, DENND5B, WWTR1, TBC1D4, NETO2, IL13RA1, ARF4, AGO3, GAS1, FOXP1, FKTN, CDH11, MID1, MKLN1, ZNF181, PLEKHA2, TMEM123, NAGLU, KLHL14, CRTAP, EIF3L, CAMK2D, CLBA1, PBRM1, SGCA, STK17B, MON2, PRIMPOL, ARHGAP28, TSEN15, GSTM3, HOXD8, SMARCA2, WLS, CDV3, PCDH7, PRRC1, RND3, CXXC4, GLRX2, SLC1A4, LRRC17, FAM91A1, IL1RAPL2, NOG, SCAPER, PRKAA1, NAV3, P4HA2, CSRNP2, ZNF35, ATG4A, VHL, SPRTN, CCSER2, IL10RB, SPATS2, EEF1D, COL3A1, ZNF606, FNIP1, PCSK5, BLOC1S6, MTMR4, MRTFB, ITFG2, DAP, ZNF395, ZNF26, MYOG, ERCC5, TUT4, ERCC1, DXO, ZNF692, MGAT3, CDKN1C, PSKH1, ADCYAP1R1, TENM4, IGSF3, CRISPLD2, ADGRA3, AP1M1, CCNI, ARL13B, ARHGEF7, ANKRD36C, EPHA3, ATG12, BPNT2, THEM4, BAG3, MAP3K12, STUM, ABHD14B, CILK1, PCDHB2, UFL1, C6orf163, GAL3ST4, PIGX, SNAPIN, SLC31A2, CAPN2, CNKSR3, ABL1, INKA2, SH2D3C, TAOK3, VPS37A, CCDC93, EPB41L3, EEF2K, SNAP29, FGF10, PAM, FAM110B, METAP1D, ASXL1, NMT2, SIM1, H4C3, APLN, COLEC12, ADPRM, ATP11B, RNF103, SEPTIN9, NRK, BCAR3, BORCS7, LRCH4, PDE10A, FAM43A, RAI1, KIF27, PLEKHM2, RBPJ, YAF2, RHOC, TMEM65, SEMA3D, FAM8A1, CBX5, GPATCH11, CMTR2, GAB1, AKR1C1, SLC25A34, LIG4, OGFOD3, CCNE2, FHL3, AMIGO1, KAT2B, NT5C3A, APPL1, GPALPP1, NKIRAS1, NDUFAF3, PALMD, TP53RK, GLTP, RBM48, LPIN2, ZMAT5, COG5, PARP6, ACTR10, NBEAL1, RTN2, ARHGEF25, SOX4, POGLUT3, PTPDC1, CERS6, ZNRF3, SLC12A2, TANC2, SCARB2, GLE1, CDC42EP1, ST3GAL3, TNS1, KATNAL1, GLT8D2, MCAT, NUMBL, PURA, VPS13B, COL6A6, CEP63, STIM2, CADM4, LUC7L, PGF, KCTD20, CEBPD, DCTN3, TIPE1, NPEPPS, FGFRL1, TRIM72, ZNF491, JMJD4, MNAT1, PRXL2A, ADGRA2, PALM, RAPSN, GALT, RAB32, TSTD2, HOXA5, GNE, SYDE1, SSR2, ZFP91, NFKBIA, IFT70B, ZMAT3, RPL19, RAB2B, TCEAL9, ARPP21, LMOD1, TBC1D13, C19orf47, RPL32, CLASP1, ANTXR2, CDC27, SIAH2, GNS, IL4R, ODF2, KCNJ2, WRNIP1, MROH8, ZNF688, TCHP, MAP4K4, PTN, TENT4A, USP16, RING1, PPP1R9B, RFTN2, GOPC, LZTR1, GBP1, BEX3, LYPD6, TTC17, SCUBE1, SFT2D3, RGP1, EMILIN1, KDELR2, MRAS, ELAC1, NENF, ACTR1A, C6orf89, MORC3, FRYL, FIGNL1, KREMEN1, SMPD1, TYK2, SIAH3, C2CD3, NARF, SIX1, CARD8, PIK3C3, FOXK2, MMACHC, SGCD, PRRG3, CCDC57, CYB5R1, NHERF2, SYNJ2, SULF1, MAP1A, WHR1, AKAP9, BTN2A1, DCAF7, XRN1, UFM1, ZNF37A, MEF2D, ENPP6, HABP4, VPS37B, RNF19A, RBBP9, DNAJC1, SSH1, CCDC134, PLEKHG1, KCTD18, MAMSTR, PHF14, GAMT, FIBIN, SETBP1, RBMS2, CLCN5, COL25A1, SUPT7L, TSKU, DIPK1A, RPS6KB1, CST3, ARID5A, ZNF562, ZNF791, CHRND, ZNF510, MLLT3, RBM18, CDK14, ARFGAP3, BBX, PCDH9, STK38, MLLT11, VPS9D1, TTLL1, COPZ1, PTPRM, GTF2H1, LAMA4, ERMARD, RWDD2B, JSRP1, C2orf68, POMGNT2, LDLRAD3, SUN2, AKNAD1, RBFOX1, SEPTIN6, LIMS1, C7, MYLK4, INIP, FNDC5, NKIRAS2, PLXNB2, SEMA3B, CPQ, NFIX, FBH1, SETDB1, FAM114A1, MARCHF3, DDAH2, STAC3, TMEM18, DNAJC13, JAM2, SHISA2, GPR161, RNF40, MRI1, FAM222A, MEX3C, UBE3A, CCDC8, SLC16A2, TARS3, SYT11, ITSN2, FBXL7, TLE2, OAF, APAF1, S100A6, SNX13, GZF1, RBM5, GRK4, EYA3, CCDC15, ITPRIPL2, GSK3B, HEATR5B, SPATA20, SULF2, GADD45G, CTSO, DUSP9, SEL1L, PTGFRN, C14orf132, FAM204A, TUBA1A, WDR19, ZNF610, LCMT2, ITPKB, ZNF324, ARB2A, FILIP1L, ZNF235, BIVM, JOSD1, BTRC, RASSF4, USP38, ZBTB18, RNF216, FHL1, ERGIC2, MPC1, PDGFC, SDCCAG8, LRCH3, MGA, AQP4, RNF217, RNF150, PHF10, DCN, RSBN1, DCLK2, ST8SIA2, MPPED2, CRAT, SUSD6, IQCE, MACIR, DYM, SPEG, ELOVL2, TBC1D10B, EEF1AKMT1, MTSS2, AKAP17A, MEGF10, FRMD4B, RHOQ, PKNOX2, ATP7A, EIF2B1, DENND4A, POLR3H, CANT1, GALNT10, SCMH1, ARPIN, FZD4, GRHPR, CLK1, BMI1, BAZ1A, ADAMTS5, CNTN6, FARS2, PAG1, PRAF2, WBP1, DYNC2I1, GPSM1, B3GALT2, PRKG1, EGFLAM, GNPDA2, HDAC6, RIPOR2, LHFPL6, MSANTD4, KIRREL1, VIRMA, ZC3H8, KCNH2, UBTD2, SLFN5, ARMCX2, CCDC92, PPM1F, AKAP4, AKT3, RRAGB, POLR1E, RPAP2, POLD2, SOX6, RAB40B, CRYBG3, RBM23, GUCY1A1, RUSF1, ATAD2B, RNF6, GRK5, RTL6, NEDD4L, EPC2, FBXO17, CTDSP2, TTC8, DENND6A, TMEM119, SECISBP2L, LMBRD2, TLN2, SLK, MSRB3, PLXDC1, ZDHHC9, TCF12, NRBP2, TBC1D2B, FLRT3, ADCY9, DAZAP2, LENG1, KCNA5, CDK13, ZCCHC24, SMAP2, PJA2, UTP14A, CRIP2, HADHB, ATXN1, TCEA3, ZNF84, BIRC6, CDK5RAP2, PNRC1, CDK19, DMRT3, CLK3, KANK4, BMPR1B, EDN3, ETFRF1, AKR7A2, ZNF711, CCDC50, NEB, PTGER4, TNNT2, ARSI, SOS1, SEC63, ALG9, EXOC7, PRTFDC1, RNF144A, COL5A2, P3H1, N4BP2L2, LRRN1, SLF2, TSEN34, DERL2, TIMP3, KLHL22, GOLGA7, SMPX, MICAL2, GSN, BCL7A, SOS2, FAM168A, TEX264, PDLIM7, SETD7, FAT4, ZMYND11, MAST4, IL17RD, DIP2B, MAPK8IP3, PDE11A, SP3, ZC3H12C, CITED1, KDM3A, PHLDB2, ACSL3, BIN1, RNF169, ZNF234, RTL8B, S1PR2, PROX1, ASAP2, RNFT1, GLRB, TMEM131, CHRNB1, RTL8C, STX10, SNAI1, PYGO1, RAB12, ZNF197, CAMSAP2, COL6A1, EPHB3, SEMA6C, COQ6, MXI1, NGFR, ATP2A1, DNAJC9, FERRY3, ZKSCAN8, LRRC57, MIB1, RAB2A, CDK2, TCEA2, CXCR4, SPICE1, TMUB2, TGFBR1, ARF1, TBL2, NDST4, PARP16, CNPY4, WDR45, STK40, LPAR1, C1QTNF6, EHD1, EID2B, LZTS2, ATP2B4, POFUT1, SOX8, ELF4, DNAJB4, RAB22A, DEPTOR, TRIM62, PDE8A, ASH1L, RFLNB, EYA4, ADAMTSL2, IL11RA, KANSL1L, USP11, MYC, CNOT6L, H1-0, NFATC4, FBXO34, MTERF2, CCNT2, ZNF222, SARM1, TXNL4B, PACC1, HERPUD1, ZKSCAN7, HOXA9, FAM217B, NEXN, KMT5A, FAM114A2, DSE, MACF1, KIAA1549L, ZC3H7A, RALY, SLC30A7, PDLIM4, USP3, GPSM2, PPP3CC, EYA1, CEP57L1, HRH1, LOXL4, ZNF287, EFHD2, PRMT2, ZFPM2, NUDT3, ACBD6, MED13, ZNF557, IFT81, MEST, ARNT, TMEM130, FKBP15, RASSF3, ACSF2, TRAK1, TTC14, CASS4, RGS3, GSTA4, EDNRA, JAZF1, HIP1R, ZNF516, CKAP4, KLHL13, BCORL1, NDUFA10, RPL6, FRS3, PIBF1, LMOD3, GAS2, PCDHGB6, PXMP2, FAM120B, PGM5, DACT3, VAMP2, RHOBTB2, SLC44A2, SLC35E2B, MAP3K2, CAPN7, TPM2, CDON, STAT2, MED12, TSHZ1, ASXL3, PSTPIP2, RALGAPA1, HDAC8, MFAP4, ARHGEF3, SERINC1, PDLIM3, RP9, RXYLT1, HLCS, NFE2L2, TRIP12, TOM1L2, SMARCE1, ZEB2, IRGQ, PLOD1, GPR153, BCL2, TP53BP2, RBM4B, QTMAN, PLK2, PODXL2, PIGM, INPPL1, COQ7, ERBIN, PALLD, RUFY2, TET2, PWWP3A, VGLL4, ANTXR1, FCHSD2, ACSS2, IKBIP, TBCEL, JAK2, ZNF555, RAVER2, ZNF536, GNAS, ZNF75A, ADORA1, FRMD6, IGF2, ANXA6, RELL1, GPC1, ZSCAN25, MAP4, WDR37, DCX, CREBZF, RAPGEF2, IGFBP5, RGS4, SBDS, MANEA, BCL11B, CCDC14, DDHD2, AGO4, ACOX3, NNT, RTL10, SCLT1, NES, COL6A2, CLIP4, TSLIG2, WASHC1, ABHD2, MYO9A, HEY1, PCDHB11, MYOD1, PCDHB9, NID1, SLC25A46, RPS15, GAB2, STC1, PRPF18, VGLL2, AP5S1, BACH2, FARP2, PLD1, APPBP2, KAT5, TNIP1, CSPG4, FAM53B, MBD1, ENOX1, GUK1, IRS1, SLC10A7, LRRN3, FKBP14, RGMB, HIVEP1, DLC1, DOCK7, WDR13, OXSM, VPS26B, SRF, HERPUD2, RPL18A, SLC39A13, CCDC32, DBNL, CNTROB, DUSP7, FOXC1, DOC2B, SSBP2, ZBTB41, DYNC1I2, FHIP2B, PWWP3B, JAK1, MAX, TCEAL8, SMARCD3, TEAD3, LTBP3, BMF, FYCO1, DVL3, LYRM1, VPS28, ZNF629, CERCAM, ILKAP, MAST2, ABITRAM, FCHO2, FAT3, ACSL1, RB1, ATF7, FAHD2A, ITPRID2, NFYC, BTBD9, BNIP3L, ERGIC1, GATM, TTC3, HP1BP3, POLE4, EFEMP2, LRP12, CSRP2, P4HA1, C4orf46, MSTN, RPS4X, DIP2C, PSEN2, METRNL, TUT7, CGGBP1, ANKRD50, CC2D2A, PDGFD, SYNE3, SLAIN2, ETFDH, SSR4, VGLL3, LONP2, ARID4A, TMEM185B, KLHL20, CD101, HM13, ROBO1, PDZRN3, ZBTB34, TMEM263, FKBP9, RNF122, SRR, ZFX, IFI6, NREP, GLCE, ATP9A, AQP3, PPARD, CMTM3, ARSJ, ANKRD54, NEURL1B, ZFAND2B, ADAMTS10, ASB8, MACROH2A2, SMAD5, PAX7, ZNF862, ZNF275, WASF1, ZFHX3, AFAP1L2, GPC3, RFXANK, CSTPP1, OS9, TBC1D5, ZNF189, HOXA7, EVI5L, TEAD1, ELMOD3, FNTB, LPXN, KRABD4, DPP8, NR2F1, LOX, ARMCX6, KALRN, CHRNA1, LATS2, IFT52, NCKAP5L, SFT2D2, SLBP, PDE4D, COL1A2, SELENBP1, KLHDC10, RRBP1, RPS6KC1, AKAP11, NCOA6, GPC6, ARL2BP, VPS50, HCFC2, PPM1A, PVR, MYL1, SEMA3C, TAGLN3, CHMP3, TXNDC11, CHURC1, LMCD1, ZNF764, ERVK3-1, ADRA2C, MYOT, CBX4, TDRD3, SMTN, PCDHB14, ZNF337, MAML3, SACS, AMOT, TRO, CYTH1, RPL5, ZNF383, NRSN2, CSAD, PHC3, POFUT4, KAT6A, HOXC9, PCED1A, ANAPC13, ARHGEF2, PLP2, SIX2, SCRN3, NFATC3, MEOX1, LURAP1L, CYBRD1, ZSWIM8, TMCC3, VTI1A, ZNF302, TEX261, GHR, RPL10, MBLAC2, TBX15, TMTC2, FAM228B, PDCD4, NFKB1, FADS1, KIF16B, HOMER3, PPP3CB, ALDH1A1, GNB4, TNFRSF19, PRDM4, THBS3, ZNF512B, GYPC, CCDC80, MOXD1, GGCX, CRTC3, KCNMA1, USE1, LIPG, TENM3, PPP1R14C, RGCC, ATP2B1, FXYD6, TIGD1, FLNC, UBXN11, PHC2, TRMT9B, CUEDC1, ARHGAP10, HOOK3, TMEM131L, EVC, GSG1L, RASL11B, PCDH18, CDYL2, DCLRE1B, KLF13, WDR70, GUCY1B1, NRM, PGBD1, GKAP1, C1QTNF3, TCF4, H3C4, PCNX4, YJU2B, CELF2, MDFI, TRIM55, ZNF250, MRGBP, SWT1, MMAB, TSC1, MED8, KATNA1, FBXO42, AASDHPPT, RILPL1, SMPDL3A, COMMD3, SDC2, MAN1A2, CEP41, CEP112, LZTFL1, PRELID3B, KIFAP3, DOP1B, ZNF654, GASK1B, NET1, TANK, CDH15, CLHC1, ANP32B, ANGPTL2, ZNF703, POTEF, LRRC41, ZFP30, KIDINS220, NCALD, ARFIP2, TPPP3, ZNF354A, ITGA9, PPP1R3E, IGFBP2, FZR1, KAZALD1, AZI2, FAM168B, TCEAL1, ZNF546, NEK9, ZNF514, ZBTB40, H2BC15, MDFIC, AHNAK, MYO18B, ARL8B, PLOD2, PHF6, MACO1, C3orf62, ENC1, NUMA1, ABR, H2BC4, KCTD15, INO80B, C1QTNF2, CEP164, MED23, IL6ST, FAM120A, FAIM2, MYL4, SFXN3, KIFC3, AFAP1, SEPTIN4, EXOC4, MAGED2, NAGK, MATCAP1, RACK1, SCML1, OLA1, EBLN2, SKP2, CAMSAP1, ZC3H11A, LUM, ZBTB22, UBXN6, FAM13B, CFL2, ENOX2, SSR1, RABL2A, LSS, FAM161B, GLIPR2, ADAM28, PITRM1, NTF3, EID1, C21orf58, VCAM1, FAM43B, COL2A1, ARID5B, LPIN1, TNIK, FBLN1, CDC25B, PLXNA2, EVI5, TMED4, ARHGEF17, NBPF1, DAAM2, DCTN4, INPP5A, KCNN3, ZNF584, NRIP1, MSRB2, LGALS8, ZYG11B, TRAF3, ZC2HC1A, RPRD1B, ADAMTS1, CPPED1, CEP170, DYNC1LI2, ATF2, HSPB1, PLEKHO1, VPS11, SMC5, PURB, ZNF641, TSPAN12, STYXL2, DMPK, SLC30A4, ITGA5, SMAD9, BACE1, CNP, MXD3, SMYD2, IP6K1, ZBTB11, SNAP25, CPM, FAM89B, C4orf54, SH3GLB2, SNX29, UGGT2, CALCOCO1, TSPAN3, TANC1, PPFIA4, TSPAN9, CCDC82, STAM2, NAB1, CSNK1G1, C14orf93, SPIRE1, NOTCH2, PIGC, CHST1, PABPC5, SAMD4A, FGF7, CORO1A, UBE2E3, IFT172, SNX1, MYPN, PFN2, LIMA1, H6PD, MTMR1, ZNF668, RBFOX2, DYRK1A, DOCK9, PHF2, FASTK, IFI44, PRR3, WDR73, HELQ, ZBTB47, SLC25A28, VPS39, MEIS2, EMP3, TIMP2, VEGFD, EEF1AKMT3, KIAA1549, ACAD9, MAP7D1, CLMP, RYR1, GPR155, MRLN, RPL27A, TCF25, DES, DCAF6, JPH2, HDLBP, RIOX2, FGF9, CCDC174, IFT56, INVS, CSGALNACT2, WDR47, MEF2A, NEFM, COL6A3, APC, AREL1, LNPEP, TRAPPC2, MRPL40, RAB9B, IFT88, ANXA2, MAP2K5, ARMCX1, KCNE4, NOP53, CCDC3, TPT1, CDK5R1, ZBED3, NIPSNAP2, FER, PIK3CA, RECK, SIRT2, CS, TACC1, MAN2A2, NICN1, AIP, ST3GAL1, IFTAP, EFNB1, ZNF655, ANKRD36, SERPINF1, PC, PCBP4, MYCBP2, POTEI, SULT1A1, DPYSL4, SYNPO, USP18, CSDC2, HEG1, MACROH2A1, FAHD1, BTN3A1, ULK2, LZIC, OXR1, SLC35E1, TUBGCP2, IDH2, EXT1, PRADC1, CYTH2, TMEM248, GSTM2, EFCAB7, TERF2IP, CHIC2, PREPL, LMNA, RBMS3, PXK, CFH, DACT1, PARP9, ZNF512, CYB5D2, FKBP7, PCGF1, CEP350, SMAD1, CREB5, TMEM222, ZNF521, LRP10, SPOCK2, PDS5B, AOPEP, TRIM5, LAMP2, XRCC1, B2M, CACNA2D4, HOXD9, NIN, IFT70A, USP40, RGL1, NTN1, IFNAR1, SCD5, IRF2BP2, HEY2, RBM10, GPD1L, HSF2, ZFHX4, FBXW8, PTPN1, HSD17B11, L3HYPDH, ZNF384, ABCC9, CPXM1, FOXJ3, MBNL2, BCL7C, RNF185, ARHGAP31, CDC42EP2, SYNE1, UBE2D4, GOLGA2, ADD1, GOLGA8A, H2AZ2, IFIT5, REEP1, OLFML2B, ACTC1, PI4KB, MMP2, DDR2, ST3GAL2, SYNPO2, MBNL1, OPHN1, B3GLCT, MMP14, SIX4, ERCC4, SIGMAR1, LRRC1, FRMD3, PEX11B, MVP, APLF, OSGEP, ATOH8, TRA2B, ZNF436, SLIT2, EPM2AIP1, CCDC102A, PHF21A, ZNF124, MKRN2, EXO5, GOLGA1, PTPN21, OCA2, MERTK, FBXL12, SESN3, TADA2B, CCNL2, ZKSCAN1, ZSCAN2, KLF12, NRXN3, GXYLT2, PRKAR2A, STOX2, FUNDC2, LIN54, PCYT1A, MBP, EIF4ENIF1, C2orf42, CRPPA, REV3L, DENND2B, HHAT, FBXO11, RGS7, FBN1, KANK2, CTIF, PIK3R1, TNNT1, PARD3B, SLC2A4RG, P2RX3, TMCC2, FOXS1, STS, STX5, TBC1D19, ITFG1, DNAJB12, CHD6, ZBTB1, ZNF800, FTO, UEVLD, AGPAT3, WBP1L, MICU2, MAPKBP1, PRKACB, ABHD14A, IL17D, PICALM, IGDCC4, PCGF5, NHLRC2, TMEM170B, ZNF740, PEA15, NXPH2, NDUFV1, CCDC184, CUL9, RTF2, BTN2A2, EVL, TESK1, AFF3, SRL, INPP4B, POLK, GALC, ZNF354B, GPRASP1, TTC23, KLHL27, TRIM68, PTPN18, RANBP9, HEMK1, NPTX2, CDH7, GPR135, PXDC1, CDO1, DPYSL5, CHD3, BARX2, PDK2, PNMA2, PRSS23, DECR1, SERTAD4, FOXP2, USP6NL, MYMK, STAG1, ZNF112, LRRC3B, FAM171A2, TBC1D20, DLG1, ZAP70, SENP5, RELA, H2AC6, MTSS1, PAX3, ENAH, ARL6IP5, ZFP1, TBC1D12, DOCK11, LIN52, TOGARAM1, AMPD2, PACRGL, SIL1, DNAJC12, GREM2, SLC35F6, HIPK3, NOTUM, DHX32, PPM1L, ZNF805, B3GALT6, MTR, SH3PXD2A, KCNK2, MEGF9, MED17, FOXK1, SLC24A3, DPP7, NDRG3, GTF2B, SDE2, C5orf24, CTDSP1, SESTD1, LAMA2, CHST14, ZNHIT6, ARHGEF6, SEMA6B, KIAA1614, IFT46, CRACD, ALPK2, FGFR4, ERV3-1, PITX3, MTHFR, CIBAR1, ACKR3, WNT3, USP30, MPRIP, KLHL29, NCR3LG1, FBN2, PRRX1, SH3BGRL, TMLHE, SNAI2, NKD1, THG1L, TSC2, UBE4A, LNPK, RHBDD2, VEZF1, RRP8, TRIO, ZBTB20, FBXL17, HOXB2, PDE1C, SYNC, B4GALT1, ITPR1, KLHL41, ZNF704, ZNF140, SMTNL1, WDR7, RASA3, NPHP3, DCHS1, LANCL2, DCAF12, RXRG, CD58, PPP1R11, SLC25A51, TLN1, CYTH3, COL5A1, FZD1, RREB1, TGFB2, ATRN, SHD, DBN1, SMARCA1, CCND3, ZNF561, COG1, THAP7, TFG, P4HB, LOXL1, PPP1R18, RBM20, LRIG1, CEP85L, ZKSCAN2, FOXO3, ATAD2, CAP2, ZBTB10, LCOR, LIFR, DEPDC7, CRYAB, TGFB1I1, RCOR1, PXDN, MOCS3, FRA10AC1, MSL3, NFIA, ARK2C, ERBB3, SEMA3G, B3GNT5, TSC22D3, COLGALT1, ADAM19, GTF2F1, XPNPEP3, SLC25A14, ATF6, ADAMTS9, ADGRL3, RBM24, CCDC191, TMEM43, ROCK2, ZNF706, PTGR3, KIAA0586, SEPTIN7, MIMS2, ZNF333, KIF24, MGAT2, RIN2, INSIG1, TNRC18, MAGI3, TIFA, SERINC2, QKI, MAP3K20, BOC, USPL1, ZNF821, LYPD6B, CCDC97, ANKRD13A, ZNF358, ENTPD4, TSPYL4, EDEM3, TSHZ3, ZBED6, MAPK15, TMEM97, CDK6, ZNF513, SMAD3, BLCAP, NYNRIN, FSTL1, SCN7A, DCAF5, KBTBD2, ARSB, ZSWIM6, AHI1, VEGFB, ZHX1, CENPB, TULP3, SNX19, KBTBD6, ZNF777, ZNF624, PHF20L1, ASAP1, BEND5, ALKBH2, SEPTIN5, CHD9, CFAP20DC, ZNF91, SLC35D1, FRMD4A, H2BC21, FN1, TGFBR2, AFF4, ZRANB1, RUSC2, CLTA, RALGDS, SVIL, MUSK, TTC28, TIGD7, PMP22, HOXA10, ADAM12, PRKAR1A, HOXA6, C19orf12, ABAT, STARD9, NBAS, CCND2, TP53I3, TASOR2, NCAM1, SC5D, GBF1, RTL5, TRMT10A, COL16A1, LRFN5, CFAP44, DAAM1, NME6, SLC38A6, APBA2, WDTC1, CUL7, MXD4, FANCC, COQ4, MACROD1, CD82, SLC39A9, NCOA1, MUS81, ATXN7L2, GOLGA3, COG3, LPAR4, COLGALT2, PPP3CA, SETD2, HARS1, SAMD5, DYRK1B, ITGB6, INTS6L, USP42, CBFB, RBL1, AKT1S1, CACNG4, WARS2, RAB5B, ZNF70, IFT38, PDGFA, MXRA7, MTFR1L, SMAD7, RPS6KA3, MYMX, SERTAD2, TBC1D9B, BICD2, PCGF3, UBE2J1, ZNF664, COPS2, CSRNP3, LPGAT1, ENDOD1, RARA, ATAT1, KLHL8, PARP3, ADAMTS15, STK3, CNRIP1, FMNL3, CHSY1, LRRC58, PIK3R3, COL21A1, PRR5, INTS12, ZNF697, PARD3, PRKCB, EPHB2, CHD2, POLR3GL, SH3BP5, SPIDR
